Paper: PMC8909072
Gene lists read by software from the paper's tables and supplementary files (Rummagene). Names were converted to human gene symbols, whatever the organism studied; row order is not kept.

Column: cells-11-00823.nxml--Gene_Name; cells-11-00823.nxml--ENS_ID
Caption: characteristic osteogenic markers and regulators such as BMP4, MSX2, C-FOS, COL4A4, COL11A1 and ITGA1 (**Table 2**)  Differentially expressed pro- and anti-osteogenic genes not included in clusters (Figure 3) between female and male NCSCs after 30 days of differentiationENSG00000125378ENSG00000120149ENSG00000060718ENSG00000081052ENSG00000213949ENSG00000170345ENSG00000101144ENSG00000225206
Genes (7): BMP4, BMP7, COL11A1, COL4A4, FOS, ITGA1, MSX2
